Paper: PMC11326903
Gene lists read by software from the paper's tables and supplementary files (Rummagene). Names were converted to human gene symbols, whatever the organism studied; row order is not kept.

Column: main.nxml-Table_1-Unnamed_1
Genes (6): MCM3 MCM5 MRE11 MSH2 PRKDC SSRP1

Column: mmc1.docx-1-Supplemental_Table_2_ALKBH2_interacting_proteins_from_mass_spectrometric_trypsin_peptides_sequence_covered_is_the_number_of_peptides_matched_in_parentheses_1
Genes (23): ALAD ARHGEF7 ASCC3 CDC5L CPSF2 CSNK2A1 FMR1 HNRNPA1 HNRNPA2B1 HNRNPA3 HSP90AA1 MAPK1 MCM3 MCM5 MRE11 MSH2 MTHFD1L NUFIP2 PARP6 PDHA1 PPP1CA PRKDC SRPK1
